Paper: PMC11321414
Source: Rummagene, which extracts columns of genes from supplementary tables. Genes are given as human symbols even where the study used another organism, and not in the table's order.

Column: INNM_19_2362611.nxml-Table_1-Unnamed_1
Genes (6): ALOX15B GPER1 NID1 POC1B-GALNT4 SIGLEC5 ZCCHC3

Column: INNM_19_2362611.nxml-Table_4-miRNA
Genes (8): ARL2 BLNK CCNE1 CSNK1E GCSAM LBX2 PLGRKT XKR4
